Paper: PMC13241002
Source: Rummagene, which extracts columns of genes from supplementary tables. Genes are given as human symbols even where the study used another organism, and not in the table's order.

Column: v1.xml-Table_1-Gene_overlap
Genes (19): A4GALT, ASIP, CCND3, CTNNA3, CYP2A6, FBN1, GC, KRT6C, MUC1, NEB, PCSK9, PDPR, PKNOX2, RAB32, SHOX, STRC, TYR, TYRP1, ZAN
